Paper: PMC9426527
Source: Rummagene, which extracts columns of genes from supplementary tables. Genes are given as human symbols even where the study used another organism, and not in the table's order.

Column: mbio.01120-22-s0004.xlsx-S2B_Table-Unnamed_0
Genes (20): CCL2, CCL5, CCL7, CXCL10, IFNG, IL10, IL13, IL17A, IL18, IL2, IL22, IL27, IL3, IL31, IL4, IL5, IL6, IL9, LIF, TNF
